Paper: PMC9452956
Source: Rummagene, which extracts columns of genes from supplementary tables. Genes are given as human symbols even where the study used another organism, and not in the table's order.

Column: fmolb-09-944955.nxml--PTM
Caption: the flexible NTD and CTD are the most frequent regions related to such modifications (**Table 1**)  The molecular antennas: NTD and CTD p53 residues with PTMPCK1ATMATRDNAPKP38 kinaseERKChk2JNK1/2MAPKAPK2PLK-3GSK3βHIPK2PKCδDYRK2Not identified yetERK2TAF1UUBA5UFC1UFL1PHD3IKK2P300/CBPMDM2Smyd2NEDD8MDM2-NEDD8 (in vivo)CBP/p300Set9PKCLRRK2MOZSET8/PR-Set7JMJD6PIAS1PKRFACT-CK2BPARP-1PCAFFBXO-11M
Genes (25): ATM, ATR, DYRK2, EGLN3, EIF2AK2, HIPK2, IKBKB, JMJD6, KAT2B, KAT6A, LRRK2, MAPK1, MAPKAPK2, MDM2, NEDD8, OCA2, PARP1, PIAS1, PLK3, PRKDC, PRRT2, TAF1, UBA5, UFC1, UFL1
